Paper: PMC9188209
Source: Rummagene, which extracts columns of genes from supplementary tables. Genes are given as human symbols even where the study used another organism, and not in the table's order.

Column: 12983_2022_464_MOESM2_ESM.docx-0-ID
Caption: 35 cycles at 95 °C for 30 s, 60 °C for 30 s, and 7**2**  Additional file 2. Table S1. Primer sequences used for RT-PCR and quantitative RT-PCR
Genes (9): COL2A1 SOX5 ACAN GAPDH ID1 RB1 TERT SOX6 SOX9
